Paper: PMC3927959
Gene lists read by software from the paper's tables and supplementary files (Rummagene). Names were converted to human gene symbols, whatever the organism studied; row order is not kept.

Column: emmm0006-0259-sd4.xls-Downregulates_genes-Gene_ID
Genes (541): AADAT, ADAMTS10, ADAMTS4, ADAMTS9, ADCY8, ADGRB1, ADGRF5, ADGRL2, AFF3, ALG10B, ANGPTL1, ANGPTL2, ANKRD6, ANTXR2, APBA2, APLNR, APOLD1, APPBP2, ARB2A, ARC, ARHGDIB, ARHGEF40, ARK2C, ARRB1, ASB9, ASIC1, ASXL3, ATOH8, B3GALNT1, B3GNT5, BAHCC1, BAZ1A, BCHE, BCL7A, BEAN1, BMI1, BMP5, BNIP3L, BOC, BTBD17, BTBD6, BTG2, C1QTNF3, C1RL, C3orf70, C5, C5orf24, C6orf118, C6orf89, CADM1, CAMK2D, CAP2, CARD8, CCDC125, CCDC146, CCDC167, CCDC33, CCDC50, CCDC80, CCND2, CCNG2, CD47, CD93, CD99L2, CDH10, CDH2, CDH20, CDH4, CDH5, CDH6, CDH9, CDK14, CDK19, CDK6, CDKN1C, CFAP44, CHCHD2, CHD3, CHD7, CHRD, CHRNA9, CITED1, CLDN16, CLDN18, CLEC18B, CLEC1A, CLEC3A, CMTM3, CNTFR, CNTN3, COL11A1, COL13A1, COL26A1, COL2A1, COL4A1, COL4A2, COL5A2, COL9A1, COL9A2, COLEC12, COLGALT2, COLQ, COMMD3-BMI1, CPE, CPNE2, CPNE8, CPXM1, CRABP1, CRB2, CSF1, CSPG4, CSRNP3, CTCFL, CUEDC1, CX3CL1, CXXC4, CYTL1, DACH1, DACT3, DAGLA, DCHS1, DDHD2, DENND2A, DENND2B, DENND5B, DIO3, DKK2, DLX1, DLX2, DMRT2, DNAH9, DNAJC15, DOCK1, DOCK10, DOCK7, DPP6, DRP2, DUSP4, DYNC2I1, EBF2, EDNRA, EDNRB, EFCC1, EFNA5, EFNB1, EFNB2, EFS, EGFLAM, EGLN1, EGR2, EGR3, ELFN1, EMILIN1, ENC1, ENOSF1, EOMES, EPHA3, EPHA4, EPHB3, ESPNL, EVA1B, EYA4, F13A1, F2R, F2RL2, FAM181A, FAM89B, FBLN7, FGF17, FGF3, FGF9, FGFBP3, FHOD3, FIGNL2, FKBP7, FLI1, FLRT3, FOSB, FOXA1, FOXA2, FRMD4A, FRMD4B, FST, FZD1, FZD10, FZD2, FZD3, GAD1, GALC, GALP, GATA4, GATA6, GBX2, GDF10, GFRA2, GJA5, GLDN, GLRA1, GLYATL2, GPR153, GPR161, GPR173, GPSM1, GPX7, GSTA4, GSTM3, GYPC, H1-0, HABP2, HDAC6, HECTD2, HEG1, HHAT, HMGCLL1, HNMT, HOGA1, HOOK3, HOXA2, HOXB2, HOXB3, HTR7, HTRA3, ID3, IER5L, IFITM2, IFT140, IGFBP2, IGFBP5, IHH, IL2RB, IQSEC3, IRX2, ISLR2, ITGA4, ITGA5, ITPKB, JAG1, JUN, KCNJ16, KCNQ1, KDM6B, KLF12, KLF3, KLF6, KLHL4, KMO, LAMP5, LCOR, LGALS3BP, LGI4, LGR5, LHFPL6, LHX1, LIMCH1, LIPG, LIX1L, LMF1, LOXL1, LOXL2, LPAR6, LPIN2, LRATD1, LRP2, LRRC17, LRRC27, LRRC7, LRRN3, LSAMP, LYPD1, MACROH2A1, MACROH2A2, MAP1B, MAP7D1, MAPK10, MATN3, MBNL2, MCF2L, MDFI, MDFIC, MECOM, MEF2C, MEGF6, MEIS2, MEIS3, MEX3B, MGP, MLLT3, MLLT6, MMRN1, MN1, MSI1, MSX1, MTTP, MX2, MXD4, MXRA5, MYRF, NAB1, NCALD, NDNF, NEFM, NFIA, NIN, NKAIN2, NKX2-3, NOVA1, NPAP1, NR2F1, NR2F2, NRGN, NRP2, NTN1, NTRK2, OLIG3, ONECUT2, OPN3, OTOF, PALLD, PAM, PAX2, PAX3, PAX8, PCBP4, PCDH10, PCDH18, PCDHGA1, PCDHGA10, PCDHGA11, PCDHGA12, PCDHGA2, PCDHGA3, PCDHGA4, PCDHGA5, PCDHGA6, PCDHGA7, PCDHGA8, PCDHGA9, PCDHGB1, PCDHGB2, PCDHGB3, PCDHGB4, PCDHGB5, PCDHGB6, PCDHGB7, PCDHGC3, PCDHGC4, PCDHGC5, PCED1A, PCLAF, PDE10A, PDE4D, PDK1, PDLIM7, PFKFB4, PGAP1, PHC2, PIEZO2, PIK3R1, PIK3R3, PKNOX2, PLEKHA4, PLEKHO1, PMFBP1, PMP22, PNMA2, POMZP3, POU3F2, PPP1R14C, PREX1, PRMT8, PRR4, PRR5L, PTGR3, PWWP3B, PYGO1, RAI1, RALGDS, RBM24, RBMS3, RD3, RFTN2, RFX4, RGMA, RHOB, RHOJ, RIMBP3, RIPOR2, RNASE1, RNASEL, RNF144A, RNF175, RNF19A, RNF212, RTL5, RWDD2B, RXRG, S1PR1, S1PR3, SATB2, SCN1A, SCRG1, SCUBE3, SDC2, SDC3, SDK2, SDSL, SEMA3A, SEMA5A, SEMA6C, SENP7, SERPINA3, SERPINA5, SERTAD4, SESTD1, SETBP1, SEZ6L, SFRP1, SH3TC1, SHF, SHISAL1, SHOX2, SIM2, SIX1, SKIDA1, SLC35E2B, SLC35F1, SLC44A5, SLC6A16, SLC8A3, SLC9A9, SLCO1C1, SLITRK1, SLITRK5, SMAD3, SMOC1, SNCG, SOCS3, SORCS2, SOX1, SOX10, SOX17, SOX5, SOX6, SOX9, SP140L, SP5, SP8, SPATA16, SPOCK3, SPRY1, SPRY2, SPSB4, SRCIN1, SRRM5, SSBP2, ST3GAL3, ST6GALNAC5, ST8SIA2, STEAP4, STK31, STK32B, STK40, SUFU, SULT1A1, SULT1A2, SULT1C4, SVIL, SYNPO, SYT12, SYTL2, TAGLN3, TAMALIN, TBC1D9, TBX10, TBX15, TBX20, TBX5, TCAF1, TCF12, TCHP, TEDC1, TET2, TFDP2, THPO, TLR4, TLR5, TMEM121, TMEM123, TMEM132E, TMEM169, TMPRSS5, TMSB15A, TNFAIP6, TNRC18, TRIB2, TRIL, TRMT9B, TRPC4, TSHZ1, TTC28, TTC3, TWIST1, TYMS, UBE2J1, UHRF1, ULK2, UNC5C, USP3, VASH1, VCAM1, VEGFD, VIM, WDR90, WFIKKN1, WIPF1, WLS, WNT1, WNT10B, YPEL1, ZBTB16, ZEB1, ZEB2, ZFP90, ZHX2, ZIC2, ZIC5, ZMIZ1, ZNF280C, ZNF382, ZNF436, ZNF467, ZNF503, ZNF518B, ZNF521, ZNF624, ZNF664, ZNF703, ZNF704, ZNF740, ZNF862, ZSWIM6

Column: emmm0006-0259-sd4.xls-Upregulated_genes-Gene_ID
Genes (581): A2ML1, AARS1, AASS, ABCA1, ACADSB, ACAN, ACE, ACOT8, ACP5, ADAD2, ADGRF3, ADGRG2, ADGRG5, ADISSP, ADM2, AEN, AGBL2, AGMAT, AKIRIN1, ALDH1L2, ALPK3, ANKEF1, ANKRD24, ANKRD33B, ANKRD34B, AP1M2, AP5Z1, APOE, ARHGAP8, ARHGEF19, ARHGEF5, ASNS, ASS1, ASTN2, ATCAY, B3GALT5, B3GNT7, BBS9, BCAN, BEND4, BHMT, BHMT2, BICDL1, BICDL2, BNC2, BSPRY, C17orf107, C1QTNF1, C1orf116, C1orf210, C3, C6orf132, C8orf44-SGK3, CA4, CABP1, CADPS2, CAMSAP3, CARD11, CARMIL2, CARS1, CAT, CBR1, CBR3, CBS, CCDC3, CCDC69, CCNA1, CCNI2, CD24, CDC42BPG, CDC50B, CDCA7L, CDCP1, CDH1, CDH3, CDS1, CEBPB, CFAP298, CGN, CGNL1, CHAC1, CHD5, CHST4, CHST8, CILP2, CIMAP3, CLDN6, CLDN7, CLDN9, CLEC4G, CLU, CNTN1, COBL, COL10A1, COL21A1, COL9A3, COMMD7, CPVL, CR1L, CR2, CRB3, CRIPTO, CRIPTO3, CSF3, CST6, CSTB, CTAGE15, CTAGE4, CTSF, CXADR, CXCL16, CYCS, CYP2S1, CYP4F22, DCAF12L1, DCN, DDX21, DENND1C, DEPTOR, DHRS3, DIAPH2, DNAJB6, DND1, DNMT3B, DOCK9, DPP4, DPPA2, DPPA3, DPPA4, DPPA5, DRAM1, ECHDC2, ECPAS, EDEM2, EGFL6, EHF, EHHADH, EIF2S2, EIF2S3, EIF3B, ELMO3, ELOVL4, ELOVL7, ENPP1, EPCAM, EPHA1, EPHX3, EPO, EPS8L2, ERAS, EREG, ERICH5, ESRP1, ESRP2, EVC2, F11R, FA2H, FAM110A, FASTKD4, FBXO2, FBXO27, FBXO41, FDXR, FERMT1, FGF2, FGF4, FGFR4, FHIP1A, FKBP4, FOSL1, FOXA3, FOXD3, FOXH1, FOXI2, FOXO1, FRAT2, FUT1, FZD5, GABRD, GABRG1, GALNT6, GART, GCH1, GCNT2, GFRA3, GGCT, GLB1L3, GLDC, GLI1, GLS2, GNAO1, GNPTAB, GPC4, GPR143, GPR160, GRB7, GREM1, GRM4, GRTP1, HCN2, HEPHL1, HERC5, HERC6, HES2, HESX1, HEY2, HMX1, HOOK1, HPSE, HRH3, HSPA2, ICA1, ICOSLG, IDH3A, IFI30, ILDR1, INHBE, INKA2, INPP5F, IRF6, ITPK1, JARID2, JAZF1, KCNC3, KCNH5, KCNK15, KCNK6, KCNS3, KCTD14, KDF1, KLHL34, KLK1, KLK13, KLRG2, KSR2, L1TD1, LAD1, LAMA3, LARGE2, LEFTY1, LEFTY2, LHFPL4, LIN28A, LLGL2, LPAR3, LY75, LYPD5, M1AP, MACC1, MAD2L2, MAFK, MAL2, MAP7, MARVELD2, MARVELD3, MATK, MBP, MCOLN2, MFSD6, MFSD6L, MGMT, MID1IP1, MMP24, MMP3, MREG, MRM1, MRPL32, MRPS17, MRPS21, MRS2, MT1H, MT1X, MTA3, MTHFD1, MTHFD2, MYBPC2, MYC, MYH14, MYH2, MYO1E, MYOZ1, NACAD, NALF2, NANOG, NAPRT, NCCRP1, NCMAP, NFE2L3, NFKBIB, NIPAL1, NLRP2, NLRP4, NLRP7, NME2, NMNAT2, NMRK2, NNAT, NOCT, NOS1, NPTXR, NPW, NR1I2, NRN1L, NUDT6, OLFM2, OSBPL10, OVOL1, P2RX2, PACSIN3, PAIP2B, PALM3, PATJ, PCDHB15, PCDHB5, PCP4L1, PDK3, PDLIM1, PDZD2, PEG3, PFKFB2, PHC1, PHLDA3, PIM2, PIWIL2, PKP3, PLAAT3, PLAAT5, PLPP1, PLPP2, PLS3, PMAIP1, PNPLA5, PODXL, POLR1F, POLR3G, POU5F1B, PPARGC1B, PPIC, PPL, PPM1H, PPP1R16B, PPP1R1B, PPP2R2B, PPP2R2C, PRKAR1B, PRKAR2B, PRKCB, PRKCQ, PROCR, PROKR2, PRPS2, PRR13, PRR35, PRR5-ARHGAP8, PRSS16, PRSS22, PSMA2, PSPH, PTPRN, PWP2, PYY, RAB19, RAB29, RAMP3, RAP1GAP2, RARRES2, RASGRP2, RASGRP4, RASIP1, RBBP7, RBM46, RBM47, RBP7, RBPMS2, REEP6, REPS2, RFLNB, RHOV, RIMS4, RIPK4, RNF125, RNF144B, RPL39L, RRP12, RTBDN, RYR1, SACK1F, SACK1G, SALL4, SAMHD1, SCAMP5, SCIN, SCNN1A, SCNN1B, SCNN1G, SEMA4A, SESN2, SFRP5, SGK1, SGK3, SGMS1, SH2D3A, SH3GL2, SHFL, SIRT1, SKA3, SKIL, SLC16A10, SLC19A3, SLC1A5, SLC1A6, SLC24A2, SLC27A6, SLC2A14, SLC30A3, SLC35F2, SLC37A1, SLC39A14, SLC39A4, SLC43A1, SLC44A1, SLC4A11, SLC4A5, SLC52A1, SLC7A3, SLC7A5, SLCO4C1, SLFN12, SMPDL3B, SNAI3, SNCB, SOX15, SPINT1, SPINT2, SPP1, SPR, SPSB2, ST14, ST8SIA5, STAC2, STC2, SYNGR3, SYT13, SYT14, SYT2, SYT3, TAFA4, TARS1, TBC1D23, TBC1D8, TC2N, TCL1A, TDRP, TENT5B, TERF1, TESMIN, TEX15, TFAP2C, TFCP2L1, TJP2, TLDC2, TMEM125, TMEM132D, TMEM151A, TMEM184A, TMEM200A, TMEM215, TMEM38A, TNFRSF8, TNNC2, TOMM7, TPST2, TRDN, TRIB3, TRIM14, TRIM58, TRIM6, TRPM6, TSLIG3A, TSTD1, TUBA4A, TULP2, TXLNG, UGP2, UGT3A2, UPP1, URB1, USO1, USP28, USP43, USP44, UTF1, VAV1, VOPP1, VSIG10, VSNL1, VSTM2B, VWDE, WFDC2, WIF1, WIPF3, YBX2, ZBTB3, ZDHHC22, ZDHHC23, ZFP28, ZFP42, ZMYND15, ZNF101, ZNF134, ZNF135, ZNF165, ZNF208, ZNF229, ZNF253, ZNF257, ZNF296, ZNF354C, ZNF398, ZNF429, ZNF433, ZNF439, ZNF44, ZNF440, ZNF441, ZNF442, ZNF443, ZNF454, ZNF470, ZNF471, ZNF483, ZNF486, ZNF492, ZNF493, ZNF502, ZNF506, ZNF513, ZNF518A, ZNF525, ZNF528, ZNF560, ZNF563, ZNF572, ZNF578, ZNF585B, ZNF589, ZNF595, ZNF605, ZNF613, ZNF625, ZNF626, ZNF630, ZNF649, ZNF662, ZNF667, ZNF680, ZNF682, ZNF69, ZNF695, ZNF700, ZNF732, ZNF736, ZNF737, ZNF763, ZNF770, ZNF799, ZNF823, ZNF829, ZNF835, ZNF844, ZNF85, ZNF850, ZNF860, ZNF878, ZNF90, ZNF93, ZNF98, ZNF99, ZSCAN1, ZSCAN10, ZYG11A
